Source: Rummagene, which extracts columns of genes from supplementary tables. Genes are given as human symbols even where the study used another organism, and not in the table's order.

Genes (19): GABRA1, GABRA2, GABRA3, GABRA4, GABRA5, GABRA6, GABRB1, GABRB2, GABRB3, GABRD, GABRE, GABRG1, GABRG2, GABRG3, GABRP, GABRQ, GABRR1, GABRR2, GABRR3
Column: Table_1.XLSX-Table_S3_probabilities-7_GEO_and_1_Allen_Brain_datasets_GSE138852_GSE155488_GSE67835_GSE118257_GSE140231_GSE160813_GSE97930_https_celltypes_brain-map_org_rnaseq; Table_1.XLSX-Table_S3_probabilities-4_FASTQ_file_datasets_PRJNA5776618_PRJNA673712_PRJNA589018_PRJNA674571
Caption: RNA-sequencing datasets from the Gene Expression Omnibus (GEO) repository1 and the Allen Brain Map2 (**Supplementary Table 1**)  Click here for additional data file

Genes (967): AAK1, ABCD3, ABHD11, ABI2, ACAT2, ACER3, ACTB, ACTR2, ADCY1, ADD1, ADD3, ADGRB3, ADGRL3, AFAP1, AFAP1L2, AFF4, AGFG2, AGT, AGTRAP, AHCYL1, AKAP19, AKAP9, AKIP1, AKIRIN1, AKIRIN2, ALAS1, ALDH9A1, ALKBH4, AMD1, ANGPT2, ANGPTL2, ANK2, ANKRD13D, ANKRD17, ANKRD26, ANKRD44, ANKRD46, ANXA5, AP1S1, AP2M1, AP4M1, APC, APOD, ARAF, ARC, ARF4, ARFGAP2, ARHGAP12, ARID4B, ARID5B, ARL15, ARL2, ARL4A, ARL6IP5, ARMCX2, ARPC1A, ARPC2, ARV1, ASAH1, ASH1L, ASPH, ASPNAT, ATAD1, ATF2, ATF3, ATG3, ATG4B, ATG4C, ATOX1, ATP10D, ATP1A1, ATP5ME, ATP5MG, ATP5PB, ATP6AP1, ATP6V0B, ATP6V1B2, ATP6V1G2, ATRAID, AUP1, AURKAIP1, B3GALNT1, B3GAT3, B4GALT2, BAALC, BANF1, BASP1, BBLN, BBS5, BCAN, BCAT1, BCLAF1, BEX1, BEX2, BEX3, BGN, BHLHE41, BLOC1S2, BLTP1, BMPR2, BOLA1, BRK1, BSDC1, BTD, BTF3L4, BTG2, BUD31, BZW1, C11orf68, C1QTNF3, C1orf122, C3orf38, C5orf15, C5orf24, CA2, CABCOCO1, CACNB4, CACYBP, CALM2, CAMK1, CAMK2D, CAMK2N1, CAMK2N2, CAMTA1, CAP2, CAPN2, CAPRIN1, CAPZA2, CAV2, CBX3, CCDC14, CCDC186, CCDC28B, CCDC50, CCDC66, CCDC85B, CCDC88A, CCND2, CCNG1, CCNI, CCNL1, CCS, CCT5, CCZ1, CD200, CD47, CD74, CD82, CD9, CD99L2, CDK18, CDK2AP2, CDK6, CDKN2C, CEND1, CEP104, CEP164, CEP170, CETN3, CFL1, CGGBP1, CHCHD2, CHD1, CHD7, CHST10, CKAP5, CLDN12, CLDND1, CLTB, CLU, CMBL, CNBP, CNIH4, CNNM1, CNR1, CNTN1, COL4A3, COMMD2, COMMD3, COPB1, COPS4, COPS8, COX20, COX5B, COX6C, COX7A2, COX7C, COX8A, CPE, CPEB3, CPEB4, CPLX1, CPNE3, CPNE5, CPSF1, CRBN, CREB5, CREM, CRYAB, CSDE1, CSNK2B, CSPG5, CTNNA2, CTSD, CWC15, CWC27, CYCS, CYP27A1, CYP2J2, CYRIA, CYRIB, D2HGDH, DARS1, DBI, DCTN4, DCX, DDAH1, DDOST, DDR1, DDX41, DDX46, DDX6, DEGS1, DNAJA1, DNAJB12, DNAJC9, DNER, DNMT3A, DOCK7, DPAGT1, DPF2, DPM3, DPY30, DPYSL3, DPYSL4, DUSP1, DUSP26, DUSP7, DYNLT1, E2F3, ECHS1, EDF1, EDIL3, EEF1A1, EEFSEC, EGR1, EIF1AX, EIF1B, EIF2D, EIF3E, EIF4A2, ELK1, ELN, ELP3, EMC2, EML4, ENO1, ENO2, ERBB4, ERGIC2, ETF1, ETFRF1, ETV1, EXOSC4, FAAH2, FABP5, FADS1, FADS3, FAM110B, FAM131B, FAM133B, FAM135A, FAM174A, FAM228B, FAM234B, FAU, FBXL5, FBXO9, FCHO2, FEZ1, FGF12, FGFR1OP2, FIBP, FIS1, FKBP2, FOCAD, FOXJ2, FOXN2, FRA10AC1, FRMPD2, FTH1, FUCA1, FUNDC2, FXYD6, G3BP1, GAB1, GABRB2, GALE, GALNT10, GAS1, GCC1, GDI1, GFOD1, GINM1, GKAP1, GLCCI1, GLE1, GLMP, GLO1, GLRB, GLRX2, GLUD1, GNA12, GON4L, GOPC, GORASP2, GPAA1, GPM6A, GPM6B, GPR17, GPRASP3, GPSM2, GRIA2, GSTA4, GSTM3, GSTM5, GSTO1, GSTP1, GTF2I, GUK1, H1-10, H2AZ1, H3-3A, H4C3, HADHA, HARS1, HAX1, HEPACAM, HES1, HINT1, HLA-A, HLA-B, HLA-C, HLA-DPA1, HLA-DQB1, HMBOX1, HMGCL, HMGCS1, HMGN3, HNRNPA0, HNRNPA2B1, HNRNPH1, HNRNPH2, HNRNPK, HNRNPR, HOOK3, HPF1, HPS5, HRAS, HSD17B10, HSD17B12, HSF1, HSP90AB1, HSPA14, HSPA1A, HSPA1B, HSPA4L, HSPA5, HSPA8, HSPB1, HSPE1, HTATSF1, HTRA1, HTRA2, HUWE1, IDI1, IFI6, IGFBP7, IGSF21, IGSF8, IL1RAP, ILF2, ING2, INKA2, INSIG1, INTS10, INTS11, IRF1, ISCA1, ISG15, ISOC1, ITGAV, ITM2C, IWS1, JMJD1C, JUN, KAT2B, KATNA1, KBTBD3, KCNJ10, KCNK12, KCNN3, KIAA1143, KIAA1549, KIF1A, KIF1B, KIF3C, KLF4, KLHL13, KLHL24, KLHL9, KLRC2, KMT2E, KPNA5, KRIT1, KRTCAP2, LAGE3, LAMTOR5, LAPTM4A, LAPTM4B, LARS1, LDHB, LDOC1, LGR4, LHFPL3, LIFR, LIMS1, LIPA, LMBR1, LMO3, LMO4, LNPEP, LRPAP1, LRRC20, LRRC47, LRRC4C, LRTM1, LSAMP, LSM3, LSM8, LTBP1, LYN, LYPD1, MAGEH1, MAGOHB, MANSC1, MAP2, MAP3K13, MAP4, MARCKS, MARCKSL1, MCL1, MDH1, MECR, MED12L, MEST, MGLL, MGMT, MIGA1, MINDY1, MLF2, MLLT11, MOXD1, MPC1, MPPED2, MPZL1, MRFAP1, MRFAP1L1, MROH1, MRPL1, MRPL2, MRPL21, MRPL24, MRPL48, MSMO1, MSN, MSX1, MTCH2, MTDH, MTF2, MTLN, MTREX, MTRF1L, MTSS1, MYO10, MYO6, MYRIP, MZT2A, MZT2B, NAP1L3, NAPRT, NAV1, NCOA4, NDFIP1, NDUFA1, NDUFA2, NDUFAF7, NDUFB11, NDUFB3, NDUFB4, NDUFB6, NDUFB8, NDUFB9, NDUFC1, NDUFC2, NDUFS2, NDUFS4, NDUFS5, NDUFS6, NDUFS8, NECAP2, NEU4, NFE2L2, NFIB, NFKBIZ, NHP2, NHSL2, NICOL1, NINJ1, NIPSNAP2, NIPSNAP3A, NKRF, NKX6-2, NLGN1, NME5, NMT2, NOLC1, NPDC1, NRCAM, NRG2, NRN1, NRXN1, NRXN2, NSD3, NSL1, NTM, NTNG1, NTRK2, NUCKS1, NUDCD2, NUDT10, NUMA1, NUP42, NXPE3, NXPH1, OCIAD1, OFD1, OGA, ORC3, OSGEPL1, PABPC1, PAFAH1B2, PAG1, PAIP2, PAK1, PAM, PAPOLG, PARK7, PARL, PBRM1, PBX1, PCBP4, PCDH1, PCMT1, PCSK1N, PDCD10, PDCD2, PDE4B, PDGFRA, PDLIM2, PEA15, PELI1, PFDN1, PFDN6, PGK1, PGM3, PGRMC1, PHF13, PHF20L1, PHF3, PHF8, PHGDH, PHLDB1, PHPT1, PITHD1, PITRM1, PLEKHH2, PLK3, PLOD2, PLP1, PLPP3, PLPP4, PMF1, PMPCA, PNISR, PNRC1, PODXL2, POGZ, POLR1C, POLR2G, POLR2H, POLR2J, POLR2J3, POLR2K, POLR2L, POM121, PON3, PPHLN1, PPIA, PPIC, PPIL1, PPM1G, PPP1CA, PPP1R10, PPP1R16A, PPP2CB, PPP2R3B, PPT1, PRDM2, PRDX1, PRDX4, PRDX5, PRELID1, PRKACB, PRKAR2A, PRKRA, PSAP, PSMA1, PSMA2, PSMB1, PSMD1, PSMD14, PSMD4, PTCD1, PTGDS, PTK2, PTMA, PTN, PTP4A2, PTPN4, PTPRN2, PTPRZ1, PTRH1, PUF60, PXDC1, PYURF, QTRT2, RAB2A, RAB5A, RAB6A, RAB7A, RACK1, RAMP1, RASA4, RASAL2, RASSF4, RBM3, RBM6, RBM8A, RBMX, RBPJ, RDX, REEP3, REEP5, RERE, RFC1, RHEB, RHOB, RHOBTB3, RHOG, RING1, RMP64, RNF13, RNF146, RNF175, RNF180, RNF187, RNF5, RNF8, RNH1, RPL10, RPL10A, RPL12, RPL14, RPL15, RPL24, RPL27A, RPL30, RPL32, RPL34, RPL35, RPL35A, RPL36A, RPL37A, RPL39, RPL5, RPL7, RPL7A, RPL8, RPL9, RPLP2, RPP38, RPS14, RPS18, RPS20, RPS23, RPS24, RPS25, RPS27, RPS27A, RPS3, RPS3A, RPS4X, RPS6, RPS7, RPS8, RPSA, RRM2B, RTKN, RTL8A, RTL8C, RTN3, S100A1, SAMD13, SARAF, SAT1, SBDS, SCD5, SCN1A, SCP2, SCRG1, SDCBP, SDCCAG8, SDF4, SEC61G, SELENOH, SELENOI, SELENOK, SEMA3E, SEMA4C, SEMA6A, SENP6, SERBP1, SERINC5, SERP1, SERPINE2, SETD5, SF3B1, SF3B2, SF3B6, SFPQ, SFRP1, SGK1, SHISA4, SHROOM1, SKIL, SKP1, SLC12A8, SLC16A10, SLC18B1, SLC1A2, SLC1A4, SLC22A23, SLC25A14, SLC25A33, SLC25A5, SLC25A6, SLC33A2, SLC35A2, SLC35B3, SLC35F1, SLC37A3, SLC38A1, SLC39A7, SLC44A1, SLC52A2, SLC6A1, SLIT1, SLITRK2, SMAD5, SMAP1, SMAP2, SMARCA5, SMC3, SMIM20, SMIM29, SMPD1, SNRNP27, SNX10, SNX27, SNX3, SNX4, SORBS2, SORT1, SOX11, SOX2, SOX3, SOX6, SPARC, SPARCL1, SPATA6, SPCS1, SPCS2, SPCS3, SPEG, SPHKAP, SREK1, SREK1IP1, SRGAP2C, SRI, SRP19, SRP9, SRSF3, SRSF7, SSB, SSBP3, SSNA1, SSR2, SSR3, SSR4, ST3GAL5, STAG2, STARD3NL, STIP1, STK38L, STMN1, STMN4, STMP1, STRN, STT3B, STX12, STX5, STYXL1, SUB1, SURF4, SVBP, SYPL1, SYT11, TAF1B, TAF7, TALDO1, TAP1, TBC1D22B, TBCC, TBL1XR1, TCEA1, TCEAL2, TCEAL4, TCEAL7, TCEAL8, TCEAL9, TCF7L2, TGOLN2, THEM6, THUMPD2, THYN1, TIMM8B, TIMP1, TKFC, TMA7, TMBIM1, TMCC1, TMCO1, TMED4, TMED7, TMED9, TMEM123, TMEM14B, TMEM158, TMEM167A, TMEM176A, TMEM179B, TMEM18, TMEM185B, TMEM243, TMEM258, TMEM35A, TMEM53, TMEM59, TMEM8B, TMEM9, TMIGD3, TMOD1, TMSB10, TMSB4X, TNFRSF21, TNPO1, TNR, TOLLIP, TOR1AIP1, TPMT, TRA2B, TRAM1, TRIM2, TRIP6, TSC22D3, TSC22D4, TSPAN6, TSPAN7, TTC1, TTC17, TTF2, TTI2, TTLL7, TUT4, TXN, TXNDC15, UBA1, UBE2D2, UBE2D3, UBE2E2, UBE2E3, UBLCP1, UBR5, UBXN1, UBXN4, UFC1, UGDH, UGP2, UGT8, UQCRB, UQCRQ, URGCP, URM1, UROD, USP1, USP20, USP39, USP46, USP54, VAMP3, VCAN, VDAC1, VDAC2, VEGFB, VGLL4, VMA21, VWA1, VWA5A, WDFY3, WDR11, WIPI2, WNK3, YIF1A, YPEL5, YTHDC1, YWHAQ, YWHAZ, ZBTB20, ZC3H12C, ZC3H6, ZCWPW1, ZDHHC2, ZDHHC24, ZFPL1, ZMAT1, ZMAT3, ZNF182, ZNF184, ZNF195, ZNF292, ZNF326, ZNF488, ZNF655, ZNF713, ZNF775, ZRANB2
Column: Table_1.XLSX-Table_S5_annotation-MyList
Caption: RNA-sequencing datasets from the Gene Expression Omnibus (GEO) repository1 and the Allen Brain Map2 (**Supplementary Table 1**)  Click here for additional data file

Paper: PMC10637375
